Gene lists read by software from the paper's tables and supplementary files (Rummagene). Names were converted to human gene symbols, whatever the organism studied; row order is not kept.

Genes (6): TLR4 IL1B IL6 STAT3 TNF CASP3
Column: v1.xml-Table_2-Core_Target

Paper: PMC13611877
